Paper: PMC7548398
Source: Rummagene, which extracts columns of genes from supplementary tables. Genes are given as human symbols even where the study used another organism, and not in the table's order.

Column: v1.xml-Table_2-Kinase_gene
Genes (28): JAK1 EPOR TSLP DGKH ABL2 LYN BLNK CRLF2 KRAS CBL NRAS FGFR1 PDGFRA PDGFRB NTRK3 BRAF IL7R PTPN11 JAK3 NF1 FLT3 IL2RB PTK2B CSF1R JAK2 ABL1 TYK2 SH2B3
